Paper: PMC12876833
Gene lists read by software from the paper's tables and supplementary files (Rummagene). Names were converted to human gene symbols, whatever the organism studied; row order is not kept.

Column: 41746_2025_2305_MOESM3_ESM.csv--id
Genes (1337): AAAS, ABCF2, ABT1, ACAP2, ACBD5, ACLY, ACO2, ACOT7, ACSBG1, ACSF2, ACSL6, ACTA2, ACTL6B, ACTN2, ACTR10, ACTR1A, ACTR2, ACTR3B, ACTRT3, ADAM33, ADAMTS1, ADAMTSL4, ADCYAP1, ADD3, ADGRD1, ADGRL4, ADI1, ADORA2A, AEBP1, AFF1, AGAP4, AGAP9, AGT, AHCYL1, AHNAK, AJUBA, AK3, AK6, AK9, ALAS1, ALOX12B, ALYREF, AMACR, AMER2, AMOTL2, AMPH, ANGPT2, ANGPTL4, ANKDD1A, ANKRD28, ANKRD34C, ANKRD36, ANKRD36B, ANKRD36C, ANKRD39, ANKRD9, ANO4, ANO6, ANP32B, ANXA6, AOC3, AP2M1, AP4S1, APLNR, APOO, AQP11, AQP4, ARC, ARHGAP31, ARHGAP32, ARHGAP42, ARHGDIA, ARHGEF10, ARHGEF10L, ARHGEF40, ARL6, ARL6IP6, ARMCX4, ARMCX5-GPRASP2, ARMH4, ARPC1A, ARPP19, ARSG, ASAH2B, ASIC2, ASMTL, ASNS, ATL1, ATOX1, ATP11C, ATP1A1, ATP1A2, ATP1A3, ATP2B2, ATP2B3, ATP5F1B, ATP5F1C, ATP5MC3, ATP6AP1, ATP6V0A1, ATP6V0C, ATP6V1A, ATP6V1B2, ATP6V1E1, ATP6V1G2, ATP8B1, ATR, ATRNL1, ATRX, ATXN7, B2M, BAAT, BACE2, BAG3, BAZ1A, BCAR3, BCAS1, BCAS2, BCAS3, BCL6, BCL7A, BCLAF1, BDNF, BDP1, BEX4, BEX5, BFAR, BFSP1, BGN, BHLHE22, BHLHE41, BLACAT1, BLTP2, BLVRB, BMP7, BMPER, BOP1, BORCS5, BPNT1, BPNT2, BRD9, BSCL2, BSN, BTBD18, C11orf24, C11orf58, C11orf96, C11orf97, C19orf18, C1QTNF4, C1QTNF5, C1orf87, C2orf80, C3orf80, C6orf89, C7orf25, C8orf88, C9orf72, CA10, CABLES1, CACNA2D3, CACNG3, CADPS, CALB1, CALM1, CALY, CAMK1G, CAMK2A, CAMKK2, CAPN3, CAPNS1, CAPS, CARD6, CARD8, CARMIL2, CARTPT, CASD1, CASP6, CASP7, CAT, CAVIN3, CBR4, CBX5, CCAR1, CCDC102B, CCDC152, CCDC163, CCDC184, CCDC24, CCDC80, CCDC9B, CCK, CCKBR, CCL2, CCN1, CCNA1, CCNC, CCSAP, CCT5, CCT7, CD109, CD58, CDC14A, CDC37, CDC40, CDC42BPB, CDC42EP4, CDH12, CDH18, CDK2AP1, CDK5, CDK7, CDKN2C, CDKN2D, CEBPB, CEBPD, CELF1, CEP350, CEP85L, CERS1, CFL1, CGREF1, CHAF1B, CHCHD6, CHGB, CHI3L1, CHMP6, CHN1, CHRM1, CHST6, CHSY1, CKAP5, CKMT1A, CLBA1, CLDN5, CLEC2L, CLIC1, CLMN, CLPP, CLPTM1L, CMAS, CNOT10, CNTNAP2, CNTNAP5, COBLL1, COG1, COG7, COL11A1, COL1A1, COL1A2, COL26A1, COL4A4, COLEC12, COMMD9, COPE, COPG1, COPS3, COPS5, CORO1A, COTL1, CP, CPEB4, CPLX1, CPM, CPNE3, CPNE6, CPQ, CRB2, CREBBP, CRMP1, CRY1, CRYBA2, CRYM, CSF1R, CSNK2B, CSPG4, CSRNP1, CSRP1, CSRP2, CSTF1, CTDSP1, CTDSP2, CTNS, CTSH, CUL1, CUX2, CWC27, CX3CL1, CXCL1, CXCL14, CXCL16, CXCR4, CYC1, CYYR1, DCAF6, DCN, DCTN1, DCTN4, DDIT4, DDIT4L, DDR1, DDR2, DDT, DDX41, DDX59, DDX6, DEAF1, DGUOK, DHCR24, DHFR, DHPS, DHRS7B, DLEC1, DLG3, DLGAP3, DLGAP4, DMAP1, DNAJC10, DNAJC3, DNM1L, DNM3, DNTTIP1, DOCK3, DPCD, DRP2, DTNB, DTX3L, DUS4L, DUSP1, DUSP4, DUSP8, DYRK4, EBF1, EDNRA, EEF1A2, EEF1E1, EFEMP2, EFHD1, EGFR, EIF2B3, EIF3G, EIF5, EIF5B, ELAVL1, ELK1, ELMO1, ELOVL7, EMC3, EMC4, EMC9, EMP2, EMP3, EMX2, ENC1, ENDOG, ENO2, ENOSF1, EP300, EPAS1, EPB41L3, EPCIP, EPDR1, EPHA3, EPHA7, EPS8, ERBIN, ERC2, ERCC3, ERICH3, ERLEC1, ESAM, ESF1, EXOG, EXOSC1, EXOSC4, EXOSC5, EYA2, EZR, F3, FABP3, FAM107A, FAM167A, FAM169A, FAM181A, FAM185A, FAM89A, FAT1, FAXDC2, FBXL17, FBXO16, FBXW7, FCGRT, FCRLB, FERMT3, FGD4, FGF13, FGF14, FGFR3, FGR, FHL2, FHOD3, FIBIN, FIBP, FIG4, FLI1, FMO2, FNBP1L, FNIP1, FOLH1, FOXC1, FOXD1, FOXF1, FOXQ1, FPGT-TNNI3K, FREM3, FRMPD2, FRYL, FSD1, FUBP1, FUBP3, FXR1, FXYD7, GABARAPL1, GABRA1, GABRA2, GABRA4, GABRA5, GABRG2, GALNT12, GALNT15, GALNT18, GALNTL5, GAREM2, GARIN5A, GATB, GBP1, GBP2, GBP3, GDE1, GEM, GET3, GET4, GFAP, GFRA2, GFUS, GGA3, GIMAP7, GIMAP8, GJA1, GJA4, GKAP1, GLIS1, GLIS3, GLRB, GLRX, GLS, GLYR1, GMDS, GNA12, GNG3, GOLM2, GOLT1A, GOT1, GOT2, GPAM, GPER1, GPI, GPM6B, GPR158, GPR183, GPR22, GPR37, GPR4, GPR83, GPRASP1, GPRC5C, GPS1, GRAMD1C, GRAMD2B, GRIA1, GRIN1, GRPEL1, GTF2I, GTF3C1, GUCY1B1, H2AC6, HACL1, HARBI1, HAS1, HAUS2, HBQ1, HBS1L, HCFC1R1, HDAC1, HDAC7, HEG1, HEPACAM, HGF, HHIP, HIF3A, HIGD1B, HIKESHI, HIP1R, HIPK2, HIVEP2, HLA-C, HLA-DRB4, HLA-E, HMGCR, HMOX2, HNRNPL, HNRNPLL, HNRNPUL1, HSD17B7, HSDL2, HSPA12A, HSPA1A, HSPA2, HSPB3, HUNK, HVCN1, ICA1, ID2, ID3, ID4, IDH3G, IFI16, IFI6, IFITM2, IFITM3, IFNAR1, IFRD1, IGF2BP2, IGFBPL1, IGSF22, IL13RA1, IL17RB, IL17RD, IL1R1, IL6R, IL6ST, IMMT, IMPDH2, INA, ING4, INHBB, INPP4A, INPP5D, INPPL1, IRAG2, IRF2BP2, IRF2BPL, IRX3, ISYNA1, ITGA6, ITGA8, ITGAV, ITGB1, ITGB1BP1, ITM2A, ITM2B, ITPR2, ITPRIP, ITPRIPL2, JARID2, JAZF1, JPT1, KANK1, KAT2B, KCNE4, KCNJ16, KCNN3, KCNV1, KCTD12, KCTD19, KCTD2, KCTD4, KDELR1, KDM1A, KIF1C, KIF3A, KIF5B, KIFAP3, KIZ, KLC1, KLF2, KLF6, KLHL24, KLHL5, KMO, KMT2E, KRT83, KTN1, LAMB2, LAMP2, LAMP5, LAMTOR2, LANCL1, LCAT, LDB2, LDHA, LDLRAD3, LEAP2, LEF1, LENG8, LETMD1, LIMK2, LMBRD2, LMO4, LPAR4, LRATD2, LRIG1, LRP4, LRRC32, LRRC4, LRRC73, LRRC75A, LRRTM1, LSM4, LSR, LUM, LY6E, LYPLA1, LYSMD3, LZTS2, M6PR, MACF1, MAD2L1BP, MAEL, MAFF, MAGED2, MAL2, MAP2K1, MAP2K4, MAP3K12, MAP3K5, MAP4K4, MAP4K5, MAP7D2, MAPDA, MAPRE3, MARVELD1, MAST1, MAST3, MCM4, MDH1, MDP1, ME3, MECR, MED13L, MED8, MEIS2, MET, MFHAS1, MGME1, MICAL2, MICALL2, MICB, MICU1, MIDN, MIF, MINDY1, MIS18BP1, MKKS, MKNK2, MLIP, MLLT11, MNT, MOBP, MPND, MPPED1, MPV17, MRGPRF, MROH6, MRPL17, MRPL37, MRPL4, MRPL55, MRPS15, MRPS18B, MRPS23, MRPS30, MRTFB, MRTO4, MS4A6A, MS4A7, MSH2, MSN, MSX1, MSX2, MT-CO3, MT-ND6, MT1E, MT1F, MT1G, MT1H, MT1M, MT1X, MT2A, MTFR1L, MTMR4, MTSS1, MTSS2, MTX2, MUC6, MXI1, MYBPC1, MYG1, MYO1F, MYOF, MYOM1, MYT1L, MZT2B, NACC2, NANOG, NANOS1, NAP1L4, NAP1L5, NAPA, NCAPH2, NCR3LG1, NCS1, NDE1, NDFIP2, NDRG2, NDRG4, NDUFA11, NDUFAB1, NDUFB8, NDUFS7, NDUFV2, NECAB1, NECAP1, NEFH, NEFL, NEFM, NEK1, NEK2, NEK7, NEK8, NELL2, NES, NEUROD6, NFAT5, NFIB, NFKBIA, NHS, NIBAN1, NIF3L1, NIT2, NKAIN4, NKX2-2, NLRC5, NME1, NMRAL1, NOL3, NOL9, NOMO3, NOSTRIN, NOTCH1, NOTCH2, NPNT, NPTX2, NPTXR, NQO2, NR1D2, NR2F2, NRGN, NRN1, NRXN3, NSDHL, NSG2, NTPCR, NUDCD3, NUDT18, NUDT2, NUDT6, NUP42, NUPR1, NVL, NWD2, NXN, NXT2, OCA2, OCIAD1, OCIAD2, ODF2, OGFRL1, OLFM3, OLIG1, OMD, OPN3, OR2L13, ORAI2, ORAI3, OSBPL11, OSTF1, OXCT1, OXLD1, P2RY14, P4HTM, PABPC3, PACSIN1, PAIP2B, PALD1, PAPSS2, PAQR6, PARD3, PARP11, PARP9, PAX6, PAX7, PAXBP1, PCDH18, PCDH8, PCDHAC2, PCDHGA4, PCSK1, PCSK5, PCYOX1L, PDCD6, PDE6H, PDGFRB, PDGFRL, PDHB, PDLIM1, PDLIM2, PEAR1, PECAM1, PFDN1, PFKFB3, PFKM, PGAP4, PGM3, PGRMC1, PHB1, PHF14, PHYHD1, PIDD1, PIGT, PIRT, PITRM1, PKM, PKN3, PLA1A, PLA2G4A, PLCB2, PLCL2, PLD3, PLGLB1, PLK2, PLK4, PLP1, PLPBP, PLSCR4, PLXDC2, PLXNB2, PM20D2, PMAIP1, PMM2, PMP2, PMS2, PNISR, PNKP, PNMA8A, PNMA8B, PODXL2, POGLUT3, POLR3C, PON2, POP4, POR, POU3F2, PPARG, PPEF1, PPFIA2, PPFIA4, PPIC, PPIH, PPM1E, PPM1J, PPME1, PPP1CA, PPP1R13L, PPP1R14C, PPP2CA, PPP2R1A, PPP2R2C, PPP2R2D, PPP6R2, PRC1, PRELP, PREP, PRKCB, PRKCSH, PRKG1, PRMT7, PROC, PRR11, PRR3, PRSS16, PRSS2, PSD2, PSMA1, PSMA3, PSMA5, PSMB2, PSMB3, PSMB4, PSMB7, PSMC3, PSMC4, PSMD8, PSMG1, PSPH, PTBP1, PTCHD1, PTGDR2, PTH1R, PTP4A2, PTPN3, PTPRN2, PTPRT, PTPRZ1, PTRH2, PTTG1IP, PVALB, PWWP3B, PXDC1, PYCR3, QNG1, QTGAL, RAB13, RAB1A, RAB20, RAB31, RAB3B, RAB3C, RABGGTB, RAD51C, RAF1, RAI14, RALBP1, RAPH1, RARRES2, RASEF, RASGEF1C, RASL12, RB1, RBL2, RBM5, RBP4, REEP3, RFLNB, RGL3, RGS1, RGS4, RGS7, RHBDF1, RHBDF2, RHBDL1, RHOBTB3, RHOQ, RHOU, RHPN2, RIC3, RIIAD1, RIMBP2, RIN2, RIPOR3, RITA1, RMI2, RNF175, RNF181, RNF182, ROMO1, RPA3, RPH3A, RPP40, RPS4Y1, RPS6, RPS8, RRAGA, RRAGB, RRAS, RREB1, RRP7A, RSPO2, RTBDN, RTL8C, RTN3, RUFY3, RUVBL1, RWDD2A, RWDD2B, S100PBP, S1PR3, SAMD4A, SAMHD1, SASH1, SAT1, SBF2, SCAF4, SCCPDH, SCG5, SCN2A, SCN3B, SCO1, SCO2, SCRIB, SCUBE3, SDC4, SDHB, SDR16C5, SEC11A, SECISBP2L, SELENOO, SELENOP, SEMA6A, SERPINA3, SERPINB6, SERPINE2, SERPINF1, SERPINI1, SERTM1, SEZ6, SEZ6L2, SF3B5, SFSWAP, SGIP1, SGPP2, SH3GL2, SHISA9, SIK1, SIRT3, SKI, SLA, SLAIN1, SLC12A7, SLC14A1, SLC16A9, SLC17A7, SLC18B1, SLC1A6, SLC25A11, SLC25A18, SLC25A23, SLC25A4, SLC25A46, SLC25A48, SLC26A6, SLC27A4, SLC29A4, SLC2A1, SLC2A8, SLC30A3, SLC35B1, SLC35E1, SLC35E2B, SLC39A10, SLC39A12, SLC40A1, SLC44A1, SLC47A2, SLC4A11, SLC52A3, SLC5A3, SLC6A12, SLC6A15, SLC7A14, SLC9A6, SLCO4A1, SLF2, SLIRP, SMAD6, SMARCC1, SMC5, SMIM10, SMURF2, SMYD3, SMYD5, SNAP23, SNAP91, SNCA, SNCB, SNRNP48, SNX10, SNX14, SNX21, SNX31, SORBS1, SORCS3, SOSTDC1, SOX2, SOX9, SPARC, SPATA7, SPG21, SPHK2, SPHKAP, SPIRE2, SPOCK1, SPOCK3, SPPL3, SPR, SPTBN2, SRD5A1, SREK1IP1, SRGAP1, SRRM2, SRSF12, SST, ST3GAL2, ST6GAL2, ST6GALNAC2, ST8SIA5, STAMBPL1, STAR, STAT3, STAT4, STMN1, STMN2, STOM, STS, STXBP6, STYK1, SULT4A1, SUMO1, SURF2, SUSD1, SUSD2, SUSD4, SV2B, SVIL, SVOP, SYAP1, SYCE1, SYMPK, SYP, SYT1, TAC1, TAFA1, TAGLN2, TAGLN3, TARBP1, TBC1D16, TBC1D19, TBC1D30, TBC1D9, TBL1XR1, TBR1, TBX3, TCEAL7, TCF12, TCF7L1, TCIRG1, TCP11L1, TDRD10, TEAD2, TES, TEX10, TFAP2C, TFPT, TGFB1I1, TGFBR3, THEM6, THEMIS, THRA, THUMPD3, THYN1, TIMM23, TJP1, TJP2, TLCD2, TLN2, TLR5, TM2D2, TM4SF1, TM7SF2, TM7SF3, TMEM106A, TMEM117, TMEM121B, TMEM123, TMEM151A, TMEM170A, TMEM178A, TMEM178B, TMEM200A, TMEM230, TMEM38A, TMEM47, TMEM59L, TMT1A, TNC, TNFAIP2, TNFRSF1A, TNFSF10, TNS3, TOB1, TOB2, TOLLIP, TOMM20, TOP1, TOP6BL, TP53INP1, TP53RK, TPD52, TPD52L1, TPM2, TRAPPC12, TRAPPC2L, TRHDE, TRIL, TRIM14, TRIM17, TRIM38, TRIM47, TRIM5, TRIM56, TRIM73, TRIM8, TRIP10, TRUB2, TSC22D2, TSPAN6, TSPO, TSR1, TTLL1, TTYH2, TUBA1C, TUBA4A, TUBB, TUBB2B, TUBB3, TUBB4B, TUBB6, TUBGCP6, TULP3, TUSC3, TXNDC9, TXNIP, TYRP1, UBE2I, UBE2M, UBE2N, UBE2S, UBE2T, UBE3D, UBL7, UHRF1, UNG, UQCRC1, UQCRC2, UQCRFS1, USE1, USP34, USP39, USP47, VAMP1, VASN, VASP, VCAM1, VCAN, VDAC1, VPS13C, VPS33B, VSIG10L, VSIR, VSNL1, VTI1A, WARS1, WBP11, WDR46, WDR49, WDR7, WDR70, WEE1, WLS, WNT10B, WWTR1, XPO5, XRCC2, XRN2, YAP1, YBX3, YJEFN3, YPEL2, YPEL4, YWHAB, YWHAH, YWHAZ, ZBBX, ZBTB1, ZBTB20, ZBTB41, ZCCHC24, ZDHHC23, ZDHHC4, ZEB2, ZFP36, ZFP36L1, ZFP91, ZFPM2, ZFR, ZFYVE21, ZIC1, ZIC2, ZMAT4, ZMYM5, ZNF217, ZNF222, ZNF254, ZNF385B, ZNF395, ZNF415, ZNF416, ZNF423, ZNF462, ZNF488, ZNF503, ZNF554, ZNF566, ZNF57, ZNF596, ZNF652, ZNF653, ZNF721, ZNF770, ZNF777, ZNF785, ZNHIT3, ZNHIT6, ZNRD2, ZNRF3, ZSCAN30, ZWINT
